Gene lists read by software from the paper's tables and supplementary files (Rummagene). Names were converted to human gene symbols, whatever the organism studied; row order is not kept.

Genes (32): VASH1, LANCL1, L3MBTL3, SLC38A2, FADS3, H3-3B, NT5DC1, NR5A2, TMEM168, CREB1, P3H1, SMAP1, RBMS3, KAT6B, RPRD1A, BDNF, CCDC71L, TBX5, RB1CC1, PTEN, HOXD10, VIRMA, TET2, FLT1, FZD2, SNX18, SAMD14, ACTG1, KCNH5, DPF2, H3-5, CEP85L
Column: 12035_2020_1899_MOESM4_ESM.xlsx-downregulated_miR-10a-5p-gene
Caption: miRNA and RNAseq analyses were performed on almost identical sets of primary fibroblast lines (**2**)  Transcripts downregulated or upregulated in FRDA cells and predicted to be targets of miRNAs: 10a-5p, 148a-3p and 224-5p (FDR<0.05). Downregulated and upregulated transcripts are shown in separate tabs. Columns indicate locus, gene name, average normalized DESeq counts for CTRL, average normalized DESeq counts for FRDA, fold change, p-value and FDR. (XLSX 55 kb)

Genes (49): GOLGA3, AAK1, NFIX, RHOBTB2, NUFIP2, HTT, JCAD, RORA, MAPRE1, USB1, CDC6, DGKH, STK35, TMEM170B, WDR26, PALM2AKAP2, BICD2, ATXN7, POLR3H, CEP350, NUP50, ATXN2, INSYN2A, WBP11, STRN, FRS2, MED1, NFASC, HOXB3, CNOT6, SPAG9, CYTH1, CHL1, PDE12, SCARB2, GATAD2A, CBX5, TGOLN2, CLCN5, NCOA6, SDC1, SUSD6, CSRNP3, PPARGC1B, ZNF367, ZBTB43, MTF1, E2F3, E2F7
Column: 12035_2020_1899_MOESM4_ESM.xlsx-upregulated_miR-10a-5p-gene

Genes (55): RBFOX2, C6orf62, NAP1L1, FLOT2, SCN8A, AJUBA, ZDHHC17, ATG4D, SGMS1, ZNF784, F3, CCDC71, RSBN1L, NFYA, SLC7A11, LRRC41, FAM43A, UBXN1, UBE2D3, SIRT7, USP33, PTCD3, PDE5A, CAND1, PTEN, TSPAN31, TET2, ETNK1, TMSB10, MTCL1, CUL5, SPIN1, PDE4B, TBL1XR1, ATXN3, NEURL4, SNX17, TAF1D, CNOT7, USP47, PNPLA6, ZNF268, TSPOAP1, S1PR1, ORMDL1, NAT14, PPP1CB, SKP1, PHF3, EIF4E3, FXR1, ABCB7, MLLT10, RAB34, TMSB4X
Column: 12035_2020_1899_MOESM4_ESM.xlsx-downregulated_miR-148a-3p-gene

Genes (119): OTUD4, HOXC8, SZRD1, SLC25A44, MED1, KCNJ6, ZFYVE26, GGA2, WDR47, E2F3, LRP4, ENTPD5, DLG2, LIN28A, ETV5, DNAJB12, CAMSAP2, NCS1, MTF1, LMTK2, GPR137C, AGO1, SOS1, PRICKLE2, CSF1, NR2C2AP, ATP2A2, B4GALT6, SH3KBP1, PRNP, SBNO1, MXD1, KPNA1, CLCN3, MECP2, CDK14, MAF, ZDHHC7, NFIX, RC3H1, SSR1, E2F7, ABL2, WASL, ADAM22, DNMT1, FMR1, MAP2K1, MAFB, ARL6IP1, ZBTB7A, CNOT6, LRP8, CEP72, CPEB4, CBX5, B4GALT5, MAX, PLAA, NSD2, BCL7A, BNIP2, UBAP2L, CS, HMGB3, FAM168B, MLEC, PHAF1, JMJD1C, SMIM17, SMARCD1, ARPP19, SLC24A4, PREX1, EGFR, CCNA2, TNFRSF1B, PPP1R10, UBE2D1, RCC2, ZNF704, PPP6R1, NUFIP2, FAM184A, PPARGC1B, ESR1, MRPS25, RORA, CDC25B, CEP55, ABCA1, PHAX, MOSMO, TCF4, GAPVD1, FANCA, NOVA1, MGAT4A, ERLIN1, NECTIN1, PPFIA2, DPP9, ISM1, SMIM12, SFMBT1, SH2B3, ATP11A, MMD, BICC1, AGO2, ZNRF1, ANKRD52, SYNCRIP, ELAPOR2, ANK2, ZBED4, GPATCH8, RUBCN, TMEM127
Column: 12035_2020_1899_MOESM4_ESM.xlsx-upregulated_miR-148a-3p-gene

Genes (34): CREBZF, PLAG1, WTIP, INTS8, H3-3B, NHEJ1, AFF3, PDCD7, HNRNPF, DR1, PTEN, NAP1L1, ZZZ3, INTS3, FBXL5, CCDC71, ASS1, CEP85L, AGRN, HOXD10, RPRD1A, TMEM168, TSLIG2, HOXA11, SOCS5, EPC2, SPATS2, EIF4E3, RBM10, CCDC28B, ARMCX2, TBL1XR1, MRPS23, PCMTD2
Column: 12035_2020_1899_MOESM4_ESM.xlsx-downregulated_miR-224-5p-gene

Genes (60): NUP153, TMC7, ATP1B3, LSM5, KIF23, ACER3, ZWILCH, FANCM, ATG13, SF1, TRIM9, ATP11A, TMEM201, CBL, BRPF3, UBE2G1, TPRG1, SH3BP5, TUBD1, RAD54L2, SPRING1, G6PC3, NCS1, XPO5, MMS22L, RERE, NUFIP2, ANKRD52, MED1, PAK4, EIF1AD, C19orf47, SMARCD1, ABHD2, PHLPP1, ANKRD40, LRRC58, SH3KBP1, MTHFD1, DESI2, SENP2, WDR26, OTUD4, TCERG1, ISM1, MREG, HMBOX1, GDPD1, SETD7, EYA4, KCTD12, CIP2A, MAGI3, TOR1AIP2, FRMD8, ZNF207, EMC7, PCNX1, CBX5, APOOL
Column: 12035_2020_1899_MOESM4_ESM.xlsx-upregulated_miR-224-5p-gene

Paper: PMC7253519
